Paper: PMC6120715
Source: Rummagene, which extracts columns of genes from supplementary tables. Genes are given as human symbols even where the study used another organism, and not in the table's order.

Column: supp_gad.315648.118_SupplementalTableS1.xlsx-TSG_enrichment-Unnamed_0
Caption: Supplemental Material
Genes (493): TNRC6B, PAFAH1B2, MAP3K1, LRIG3, SOX9, DPY19L4, VPS13A, MBNL1, SUZ12, SPEN, TBX3, BRCC3, KMT2B, FBXW7, CNTLN, GCC2, PLCL1, ACIN1, SPRED1, CYLD, CEP128, NF1, NRXN2, APPBP2, HDAC2, BRMS1, TRAF3, TEX26, MYO6, ATF7IP, SEC22A, SPRED2, IWS1, ABRAXAS1, ARHGEF25, RXRB, LARP1, TAF3, KBTBD4, NOTCH1, SENP8, ACVR1B, CDK12, KMT2A, PSCA, ATR, LEMD2, ZNF318, UTY, AXIN1, KIRREL1, CLGN, SPATA6, MMP10, TNRC6A, SMARCB1, IFNGR2, USP28, HLA-A, SIN3A, CERK, ERO1B, SOX21, NOTCH3, BAP1, HLA-B, PNISR, EPB41L4A, DNER, GCKR, UBR5, HNF1A, TRIP12, ZFP36L2, KRTAP9-8, ZMYM2, ZMYM3, RC3H2, BAX, BRD7, CHD8, ANKRD46, MAP3K4, MCRS1, SMAD2, TET2, FUBP1, ELF1, CDKN2A, KDM5C, ETV3, INO80, GNPTAB, TGFBR2, INPP4B, YBX2, ELF3, ANO3, CMTR2, PTCH1, RUFY2, TMEM63A, HERC1, STAG2, SEC63, IVNS1ABP, ARID1B, EML5, STX7, ELOA, MOAP1, SMC4, TCF4, PBRM1, PCDH7, RB1, SBNO1, BICRA, MSH2, PABPC3, ATM, MKRN1, CCDC38, BCL9, SPCS1, BRCA2, RBMX, ABTB3, WDR47, COQ9, FEZ2, LAMA2, RGS12, YTHDC1, WNT16, IL25, RBM26, ADNP, VAMP1, FREY1, UBE2T, CCDC120, COL4A2, ZFY, ADAMTS19, WWP1, MAZ, LUC7L2, CNOT3, WDR33, KANSL1, NEUROD6, PHACTR4, SF1, SCRN3, NFATC4, ZNF750, BIRC6, FBXL17, KBTBD7, TAF15, MEDAG, ARID5B, NIT1, CARMIL2, LDB1, RBM10, KMT2C, ZMYM4, FXR1, RAPGEF6, OCIAD2, CHD9, KMT2D, TNRC18, RASA1, SETD2, RIMS2, ATRX, ZNF319, COL11A1, LIMCH1, PKD2, EIF2AK3, SLC23A2, DACH1, ID3, TFAM, API5, TOP2B, ATRNL1, ARPP21, TP53, TCF12, RNF217, SENP3, TSPYL2, PRPF40A, ZNF222, BMPR2, TNPO1, KLRG1, SLC35B2, CCBE1, STAR, ZC3H18, CCPG1, RNF111, APC, BRWD3, MYBL1, DEPDC5, GPR174, EP300, DUSP16, INPPL1, GSE1, NFE2, JMJD1C, USP26, HGF, C10orf88, CBFB, SENP6, THRAP3, NCOR2, MBD1, KRTAP19-2, AFDN, SESTD1, GGCT, SRSF1, CREBBP, RUNX1, ZFHX3, MGAT5, SMARCA1, GAPVD1, ARHGAP5, DNM1L, ZBTB18, TACR1, CHD2, MLF1, STIP1, LARP4B, MXRA8, FAT1, NF2, DHX15, RBM15, NIPBL, HS6ST1, FSIP2, CYBRD1, BRCA1, KCNT2, PTPRK, RBM46, MAGED1, HLA-DRB1, CDKN2C, CFAP70, DOP1A, MGAT2, SHANK1, DNMT3A, CCND3, ZNF608, SMAD4, LUC7L3, NOTCH2, PRMT2IP, HECTD1, CFHR4, GIGYF2, BAZ2B, EXO5, RNF103, SCAF8, SIK3, ZNRF3, CCDC88A, HERC4, CSNK2A1, HEPACAM2, IRF2BP2, PLEKHM3, MAP4K4, PAN3, ERRFI1, ACOT4, INPP4A, PTEN, HNRNPD, CUL3, MBD6, BCORL1, CDKN1B, ABCA10, P3H3, ZFP36L1, KDM3B, AOAH, RPL5, RBBP6, OBSL1, B2M, MPZ, FOSL2, SNRPN, NFE2L3, FIP1L1, ARHGAP35, NSD1, CD58, MARF1, RPL22, CXorf58, ARID1A, MEN1, CHD3, PXK, FANCM, LETM2, GUSB, PADI2, PRKAR1A, TMCO2, JAK1, CASP8, STK11, NAA15, AMER1, CTDNEP1, ADAM33, MAP2K4, RPL18, KRT222, KMT2E, UPF3B, PIK3R1, ARID2, ATAD2, UNC13C, MCM7, EPHA2, PUS7, CDC50A, IDH2, DYRK1A, UGT2A2, SMAD7, TAOK1, AMBRA1, NDUFC2, PRRC2C, TFDP2, C2CD5, RSRC1, CTNND1, HAUS8, AMOT, AAMP, ZC3H13, WBP1, KEAP1, SMARCA4, COL8A2, CCDC18, ZNF768, TBC1D19, TCF7L2, GATA3, TBL1XR1, AJUBA, BTG3, WT1, ZNF234, ZMAT1, DIP2C, LMBRD2, MTFR1L, LARP7, CUX1, PPP3CC, MKI67, MLH1, BCOR, SLC4A4, INTS13, TRIM59, CDKN1A, MARCKSL1, BRSK1, CTCF, BTBD7, ST8SIA6, MGA, TNIK, WWC2, SRSF11, ING1, RAD21, DENND6A, CTH, DAAM1, CIC, MAP4K3, AFF4, CACUL1, TYRP1, CSDE1, CLSPN, HMCN1, SPSB2, TEX11, CPEB2, RNF43, FAS, MYO1B, VHL, ACVR2A, SFPQ, THUMPD3, CR1, SMURF2, NEK9, RIMS1, ASXL1, PCNX1, PRDM5, ATG5, NPM1, EIF3J, GPS2, PRPF38B, IRF2, ARID4B, TMPO, BABAM2, GGNBP2, PPFIA4, KDM6A, GNA13, ZNF225, ZNF146, WAC, TP53BP1, ASXL2, PHF6, MFRP, B3GNT5, TMEM131, PHF20L1, NUP98, DNAJC11, PSIP1, COPG2, FOXA1, IRF6, PPM1D, MED23, SPAG11A, TTK, USP9X, YLPM1, NAA25, CEBPA, GNB4, CLCN5, KHDC4, ZNF292, CCAR1, DDX3X, CSMD3, CDH1, NCOR1, PAWR, MORC4, CEP290, BCL10, BIN2, RASAL2, PRKRA, RERE, TBC1D10C, SNAPC1, CDC27, PEX2, IL32, ITSN1, PLEKHA6
